Paper: PMC4253548
Gene lists read by software from the paper's tables and supplementary files (Rummagene). Names were converted to human gene symbols, whatever the organism studied; row order is not kept.

Column: v1.xml-Table_5-Nearest_gene; v1.xml-Table_6-Nearest_gene; v1.xml-Table_7-Nearest_gene
Genes (6): BICD1 CHRNA3 FAM13A HHIP IREB2 RAB4B
